Source: Rummagene, which extracts columns of genes from supplementary tables. Genes are given as human symbols even where the study used another organism, and not in the table's order.

Genes (160): SMARCB1, NPHP3, ATP7A, COLQ, PQBP1, MLC1, GLA, CHM, BRCA1, SLC46A1, PSMC3, ERCC8, ARHGEF9, POC1B, DGKE, NR2E3, IGHMBP2, GNPTAB, CTDP1, COL4A5, BRCA2, MSH2, GALNS, BLM, NF1, CFTR, SPG7, POLR3A, GALC, HSPG2, CUBN, GHR, PCCB, WDR35, COL6A1, GYG1, PTCH1, GPR179, CYBB, CYLD, DKC1, HGD, CLCN7, GK, HADH, FGB, MFGE8, NPC1, PYROXD1, CCN6, MYO6, SOD1, DYSF, GRM6, ALDH7A1, CRTAP, STAT3, NDUFB10, LHCGR, CSF1R, SGCB, HPS3, IDS, TIMMDC1, IKBKG, GHRL, PMS2, WRN, DICER1, CEP290, USH2A, NBAS, TMEM165, PMM2, PLA2G6, CYP2B6, QDPR, PRPF31, MYBPC3, MTR, NTRK1, COL1A2, BRIP1, OAT, COL4A4, DPYD, OCRL, FBN1, F5, ABCA3, PROM1, RPGRIP1, KRIT1, DBT, LDLRAP1, OPA1, GPR143, ATM, OTC, UNC13D, NNT, NSUN2, FBXO38, NEB, ABCA4, OFD1, COL11A1, PHEX, NDUFS7, EPCAM, HADHB, RB1, PTS, FKTN, GSS, RHOA, ATP7B, STAMBP, HPRT1, HBB, F8, SLC12A3, CPS1, GAA, ABRAXAS1, PAH, TGM1, LDLR, RYR1, TSC2, F7, INS, PKHD1, SMCHD1, COL4A3, ETFDH, CNGB3, ABCC8, JAM3, CAD, CD40LG, FGG, CLRN1, GALT, DNAH11, APC, AR, FERMT1, RPGR, NDUFAF5, TSFM, MCCC2, MMUT, ANAPC1, RPS6KA3, NF2, MTM1, SERPING1, DMD, NIPBL
Column: DataSheet1.xlsx-Table_S1-Unnamed_1
Caption: Click here for additional data file

Paper: PMC9218974
